Gene lists read by software from the paper's tables and supplementary files (Rummagene). Names were converted to human gene symbols, whatever the organism studied; row order is not kept.

Genes (6): CD34 CD14 PTPRC CD19 NCAM1 FCGR3B
Column: v1.xml-Table_1-Marker

Genes (9): NCAM1 CD19 PTPRC FCGR3B IL3RA MME CD14 CD38 CD34
Column: v1.xml-Table_2-Antigen

Genes (8): CLEC4C CD19 CEACAM8 IL3RA PTPRC THBD NCAM1 CD14
Column: v1.xml-Table_3-Antigen

Paper: PMC4604063
